Paper: PMC11589067 (part 1 of 2)
Gene lists read by software from the paper's tables and supplementary files (Rummagene). Names were converted to human gene symbols, whatever the organism studied; row order is not kept.

Column: GEPI-48-414-s002.xlsx-ST2-Unnamed_1
Genes (52): ACOT8, CD40, CDH22, CTSA, DBNDD2, DNTTIP1, ELMO2, EPPIN, EYA2, MATN4, MMP9, NCOA3, NCOA5, NEURL2, OCSTAMP, PCIF1, PI3, PIGT, PLTP, RBPJL, SDC4, SEMG1, SEMG2, SLC12A5, SLC13A3, SLC2A10, SLC35H1, SLPI, SNX21, SPATA25, SPINT3, SPINT4, SULF2, SYS1, TNNC2, TP53RK, TP53TG5, UBE2C, WFDC10A, WFDC10B, WFDC11, WFDC13, WFDC2, WFDC3, WFDC6, WFDC8, WFDC9, ZMYND8, ZNF334, ZNF335, ZSWIM1, ZSWIM3

Column: GEPI-48-414-s002.xlsx-ST2-Unnamed_2
Genes (257): A2M, ACKR5, ACSM3, ACTA1, ACTR3C, ACVRL1, ADAMTS4, ADCY3, ADCY5, ADGRF5, ADIRF, AFAP1, AFAP1L2, AGAP1, AHDC1, AKAP13, ANGPT2, AP3M2, AP3S1, APBB2, APLNR, APOLD1, ARAP3, ARRB1, ASAP1, ATIC, ATXN1, BCKDHB, BCL6B, BLVRB, BUD31, C12orf75, C1QTNF4, CALCRL, CASKIN2, CASTOR1, CASTOR2, CAVIN2, CCDC141, CCDC149, CCNY, CD101, CD300LG, CD34, CD69, CD83, CD93, CDADC1, CDC42EP2, CEP85, CERK, CLCF1, CLDN5, CNGB1, CNTN4, COL4A2, COMTD1, COXFA4, CPPED1, CRACDL, CRIP2, CSPG4, CTBP2, CYTH3, DAAM1, DCLK3, DDAH1, DGKI, DLC1, DLL1, DLL4, DNM3, DOCK6, DOCK9, DPP4, DUSP7, ECE1, ECRG4, ECSCR, EFNA4, EGLN1, EHD4, ELK3, ENG, EPHA2, ESAM, ETS1, FAM107A, FAM241B, FCN3, FGD5, FHIT, FITM1, FLT4, FOXI2, FREM1, FRMD8, FYN, FZD4, GARRE1, GJA4, GNA11, GNAI2, GPIHBP1, GPR4, GRK5, GTF2E2, GTF2I, HEG1, HLX, HSPG2, ICAM2, IER3, IQSEC1, ITGA9, ITPKB, ITPRIP, JAG1, JARID2, JCAD, KALRN, KCTD10, KLKB1, LDHB, LENG9, LIMS1, LIMS2, LIX1L, LRBA, LRRC61, M1AP, MACF1, MAGI1, MAPK3, MAPKAPK3, MCAM, MCF2L, MEF2D, MKNK2, MMRN2, MOB3C, MPRIP, MREG, MTCL2, MTHFS, NAA40, NCKIPSD, NDST1, NECAP2, NEDD9, NES, NFKBIZ, NHERF2, NID1, NMNAT2, NOS3, NOTCH1, NPR3, OSGIN2, P4HTM, PALM2AKAP2, PASK, PDGFB, PGLYRP2, PHLDB3, PIK3C2A, PIK3C2B, PIK3R3, PLEKHH3, PLEKHM3, PLPP1, PLVAP, PPARD, PPIF, PRCD, PTGIR, PTP4A2, PTPRB, PTPRM, PTPRR, RAB3B, RAMP2, RAPGEF2, RELL1, REPIN1, RHOQ, RILPL2, RIN2, ROBO4, RPS6KA2, RRAGC, RXRB, S1PR1, SCARF1, SEC14L1, SETD7, SH3RF3, SHANK3, SKI, SLC1A4, SLC22A23, SLC22A8, SLC23A2, SLC35F1, SLC45A1, SLC45A4, SLC7A10, SLC9A3, SNAI1, SND1, SNRK, SOCS2, SORBS2, SOX17, SOX8, SP2, SPP1, SPRY1, SPRY2, SPRY4, SPTBN1, STARD13, STC2, TACC1, TAMALIN, TAOK2, TCN2, TEC, TGFBR2, TGFBR3, THSD1, THY1, TIMP4, TIPE1, TLNRD1, TMEM131L, TMEM204, TMEM88, TNFSF12, TP53I11, TRDMT1, TRIB2, TSPAN10, TSPAN14, TSPAN18, TSPYL4, TTLL5, UPF1, USP24, VAC14, WDR88, WFDC1, WWC2, YDJC, ZDHHC3, ZMYND8, ZNF627

Column: GEPI-48-414-s002.xlsx-ST2-Unnamed_3
Genes (150): A2M, ABCG2, ACVRL1, ADCY4, ADGRF5, ADGRL4, ADRA2B, AFAP1L1, ANO3, APOLD1, ARAP3, ARHGEF15, BCL6B, BOC, C3orf70, CALCRL, CASKIN2, CCM2L, CD34, CD93, CDH5, CEP68, CHRM3, CLEC14A, CLEC1A, CLEC3B, COL25A1, COPZ1, CRACDL, CYP4X1, CYYR1, DIPK2B, DLL4, DOCK6, DOCK9, DYSF, EBF3, ECSCR, EDEM2, EFCC1, EFNB2, EHD4, EMCN, ENG, EPAS1, ERG, ESAM, ETS1, EXOC3L2, F2RL3, FAM107A, FAM110D, FAM167B, FGD5, FLT4, FUT1, GALNT15, GARRE1, GIMAP8, GIPC3, GJA4, GJA5, GPIHBP1, GPR4, GRB10, GRIK3, GSN, HECW2, HRC, HSPA12B, HSPG2, INPP5A, ITPKB, JAG1, JAM2, JAM3, JCAD, KANK3, KCNAB1, LGALSL, LMO2, LRRC55, LRRC70, MAML3, MGME1, MMRN2, MYCT1, MYLIP, NES, NOTCH4, NOVA2, OAZ2, P2RY8, PALMD, PCDH12, PDE2A, PDE7B, PDGFB, PEAR1, PECAM1, PIK3C2B, PIK3R3, PLPP1, PLPP3, PLXNA2, PODXL, PPM1F, PTPRB, RAMP2, RAMP3, RAPGEF4, RAPGEF5, RASGRP3, RASIP1, ROBO4, RPS6KA2, S1PR1, SCARF1, SCN4A, SCN4B, SEC14L1, SEMA3G, SH2D3C, SH3BP5, SHANK3, SHE, SLC35F1, SNED1, SNRK, SOX17, SOX7, SPRY1, SPRY2, ST6GALNAC3, SYN3, TAL1, TBXA2R, TCF4, TEK, TIE1, TMEM204, TMEM233, TMEM88, TP53I11, TRPC4AP, USHBP1, VWF, ZBTB46, ZEB1, ZNF423

Column: GEPI-48-414-s002.xlsx-ST2-Unnamed_5
Genes (28): AKAIN1, APCDD1, ARHGAP28, DLGAP1, EMILIN2, EPB41L3, L3MBTL4, LAMA1, LPIN2, LRRC30, METTL4, MYL12A, MYL12B, MYOM1, NAPG, NDC80, PIEZO2, PPP4R1, RAB12, RAB31, RALBP1, SMCHD1, TGIF1, TMEM200C, TWSG1, TXNDC2, VAPA, ZBTB14

Column: GEPI-48-414-s002.xlsx-ST2-Unnamed_6
Genes (212): AAMP, ADAM8, AFG3L2, AIF1, AK3, AK9, AKAP1, ALOX5AP, AMMECR1L, ANK3, AOAH, ARHGAP15, ARHGAP22, ATL2, ATOSA, ATP6V1B2, B3GLCT, B4GALT4, BBS2, BTLA, C11orf21, C11orf52, C15orf61, C19orf38, C1orf115, CBX7, CCDC148, CCDC85C, CCDC9, CCR8, CD22, CD28, CDC42BPA, CDC42EP4, CEMIP, CFAP20, CFAP91, CIART, CIMAP3, CISD3, CLDN9, CLMN, CNN3, CNNM2, CPEB4, CRY2, CTNS, CTSB, CX3CL1, CXCR2, CYB561, CYB5A, CYTH4, DAPP1, DCT, DCTN1, DDO, DDR1, DGCR2, DSCAML1, DUS2, DUSP10, EDC3, EDN1, EPN2, ERBB2, EVI2B, EVL, FAM149A, FARP1, FCMR, FNBP1L, FRA10AC1, FRK, FRMD3, GAB1, GABARAPL2, GATD3, GINM1, GNA15, GOT1, GPR55, GPR65, GPRC5C, GSTA4, GZMA, HACL2, ICOS, IFIT1, IFT88, IKZF2, IL2RA, INSRR, ITGA6, KCNN4, KIAA1217, KIAA1614, KIF1B, KMO, LAMA5, LCP1, LIMCH1, LINGO3, LMO7, LRCH4, LSP1, LST1, LTB, LY86, MACO1, MCPH1, MED13L, MPL, MRPL2, MTFR1L, MTMR12, MTURN, NAGK, NBPF1, NCAPH2, NCF2, NEDD4L, NLRC3, NLRP1, NLRP12, NOD2, NR1D1, NR2F2, NT5DC1, NUMA1, ORMDL3, P2RY11, P2RY6, PALM2AKAP2, PAQR7, PCED1B, PDK4, PEG10, PFKL, PGCKA1, PGD, PIP4K2B, PLAC8, PLEKHG3, PNRC1, POU3F3, PPARG, PPP1R13B, PREPL, PRICKLE2, PSD4, RAB4A, RAMP3, RAPGEF3, RAVER2, RBMS3, RCBTB1, RELT, REV1, RGL1, RHBDF2, RHOB, RNF43, RORC, RTL6, RTP5, SFTA2, SGMS2, SH2D4A, SHISAL2A, SKP1, SLC19A1, SLC22A24, SLC39A11, SMIM24, SPATC1, SPINDOC, SPNS3, SRRM1, SSBP3, ST13, STBD1, STK32C, TBC1D10C, TCP11L2, TG, THEMIS2, TLR9, TMTC2, TNFRSF8, TNFSF13, TNS2, TOM1L1, TRAF3IP3, TRIM34, TSC22D1, TSPAN32, TSPOAP1, UTRN, VEZF1, WDFY4, WDR20, WDR25, WNT5B, YPEL2, YWHAE, ZBTB32, ZBTB48, ZCCHC14, ZNF491, ZNF790, ZNF844

Column: GEPI-48-414-s002.xlsx-ST2-Unnamed_7
Genes (161): ABRACL, ACAP1, ACP2, ADAM8, ADCY5, ADCY7, ADGRE1, AKAP6, ANKRD22, APBA2, ARPC2, ARPC5, ASPHD2, ASXL3, BCL2A1, BCL2L14, BIRC5, BLM, BUB1, C1QA, C1QB, C2, C20orf141, CABLES1, CAPZA1, CARMIL2, CASP3, CASP4, CASP5, CCNA2, CCNB2, CCR1, CCSAP, CD44, CD79A, CD80, CDC20, CDCA5, CDCA8, CDKN3, CENPA, CENPE, CENPF, CENPW, CEP55, CHST11, CMTM7, CPNE7, CPOX, CTLA4, CXCR5, CYRIB, DDIAS, DLGAP5, DOK3, DUSP10, DUSP2, E2F3, EMX2, FAM219B, FAM47E, FANCA, FCRL5, FCRLA, FERMT3, FOXM1, FOXP3, GLIPR1, GNA15, GPR171, GPR68, GPR84, GPSM3, GRB2, GTSE1, HASPIN, HCAR2, HIVEP3, HJURP, HMMR, HSD11B2, HSH2D, IFI30, IL21R, IL23A, ITGAE, KCNN4, KIAA1328, KIF14, KIF18B, KIF23, KIF2C, KPNA2, LAT, LHFPL2, LIMD2, LMNB1, LSP1, LY96, MACROH2A1, MAN2B1, MILR1, MKI67, MTFR2, MX2, MZB1, NCF4, NEIL3, NIPAL4, OLFML3, OSCAR, OTULIN, PAEP, PARVG, PIM2, PLCXD2, PLK1, POLQ, PSAT1, PSMD14, RAVER2, RCBTB2, RELT, RNASE2, RNF175, RRM2, RUBCNL, RUMY2, S1PR2, SAMSN1, SCGB1D2, SGO1, SH3KBP1, SHCBP1, SLC29A3, SLC39A11, SLCO5A1, SMAD4, SPI1, STAC3, STIL, STRIP2, STYK1, TACC3, TBC1D10C, TMEM150B, TMEM154, TNFRSF17, TNIP3, TOR3A, TPX2, TRPM2, TYROBP, UBE2F, UBE2T, UCP2, UHRF1, XPO6, ZNF385A, ZNF433, ZNRF3

Column: GEPI-48-414-s002.xlsx-ST2-Unnamed_9
Genes (53): ABLIM3, ADRB2, ANKHD1, APBB3, C5orf46, CD14, CDC42SE2, CYSTM1, DND1, DPYSL3, EIF4EBP3, FBXO38, FNIP1, GPR151, GRXCR2, HARS1, HARS2, HBEGF, HINT1, HTR4, IGIP, IK, JAKMIP2, LARS1, LYRM7, NDUFA2, NRG2, PFDN1, PLAC8L1, POU4F3, PPP2R2B, PSD2, PURA, RAPGEF6, RBM27, SCGB3A2, SH3RF2, SLC35A4, SLC4A9, SPINK1, SPINK13, SPINK14, SPINK5, SPINK6, SPINK7, SPINK9, SPOCK1, SRA1, STK32A, TCERG1, TMCO6, WDR55, ZMAT2

Column: GEPI-48-414-s002.xlsx-ST2-Unnamed_10
Genes (304): ABCA1, AGGF1, AK8, ANGEL1, ANKRD40, ANO4, ANO6, API5, ARF3, ARID4B, ARRDC4, ARSK, ART1, ASXL2, ATG10, ATP6V0E1, ATXN10, B4GALT7, BCL6, BLOC1S5, BOD1, BRD8, C4A, C6orf120, CALM1, CAMLG, CCDC112, CCDC28A, CCNP, CCNYL1, CDC23, CDC25C, CDK7, CEBPZ, CEPT1, CERS6, CETN3, CFAP96, CILP, CLCA2, CMIP, CMPK1, CNOT6, CNOT8, COMMD9, COPB1, COQ10B, CP, CRAMP1, CREBRF, CSNK2A1, CXCL1, CXCL13, DCLRE1B, DESI2, DIAPH1, DNAJC18, DND1, DUSP28, E2F6, EHBP1, EIF4E, ERAP1, ERCC8, ERGIC1, ESCO2, ETAA1, EVA1C, FAM117B, FAM13B, FAM151A, FAM174A, FAM53C, FANK1, FBXL16, FBXO38, FBXW11, FCER2, FDXACB1, FPGT, G3BP2, GCNT7, GCOM1, GDF7, GFM2, GGTA1, GGTLC2, GIMAP1, GIMAP4, GIN1, GM2A, GNRHR, GOLPH3L, H3C10, HARS2, HINT1, HJV, HLA-DOB, HLA-G, HMG20A, HOGA1, HSD17B4, HTR3A, IARS1, ID4, IFI27, IFT54, IGFL2, IGIP, IK, IL6R, ING2, JADE2, KATNBL1, KDM3A, KIAA0825, KIAA1191, KIAA1328, KMT2E, KRAS, LARP1, LEAP2, LLGL1, LMAN2, LRIT3, LRRC28, LRRC36, LRRIQ4, LYRM7, MAD2L2, MAPKAPK2, MAPRE2, MATCAP2, MATR3, MCM4, MDH1, MDM2, MDN1, MED21, MED7, MEF2A, METAP2, MLEC, MOB4, MPPE1, MRPL22, MRPL42, MRPS30, MRPS35, MRS2, MSH3, MSH6, MZT1, NAE1, NCAPD3, NCAPG, NCOA2, NDFIP1, NDUFA5, NEK6, NEMP2, NEO1, NIPBL, NPHS1, NPM1, NSD2, NUDCD3, NUGGC, ODAPH, PAFAH1B2, PAIP1, PANK3, PCDHB10, PCDHGA12, PCDHGA3, PCDHGB6, PDC, PDE12, PDE4D, PDLIM5, PFDN1, PGGT1B, PGM2L1, PHF20L1, PHKB, PJA2, PLA2G1B, POLB, POLK, POLR1A, PPARGC1B, PPP2CA, PRCP, PRDM10, PSME3IP1, PWWP2A, RAB11A, RAB30, RACK1, RAD17, RAD21, RAD50, RARS1, RBM22, REEP5, REL, RICTOR, RIF1, RIOK3, RNF111, RNF145, RNPC3, RPL26L1, RPL7L1, RPS23, RUFY1, S100A14, SDHC, SERINC1, SERPINA1, SERPINF2, SF3B3, SFXN1, SGPP2, SH3GLB1, SHPK, SIL1, SKP2, SLC16A1, SLC22A5, SLC25A18, SLC25A29, SLC25A46, SLC28A3, SLC35A4, SLC39A14, SLC41A1, SLU7, SNX13, SNX2, SNX24, SPDEF, SPDL1, SPOCK1, SRA1, SRD5A1, SRFBP1, SRSF11, SYT1, TARDBP, TAS2R19, TAX1BP1, TBC1D19, TBC1D9B, TCTN3, TEX12, THAP2, THG1L, TIGD7, TLN2, TMCO6, TMED7, TMEM167A, TMEM169, TMEM248, TMTC3, TNFRSF21, TNPO1, TNPO3, TP53INP1, TRIM23, TRIQK, TTC1, TTC27, TTC3, TTK, UBC, UGT1A1, UQCRC2, USP38, UTP25, VAT1, VCPIP1, VPS13B, VTA1, WBP11, WDPCP, XRCC4, YIPF5, ZBTB44, ZC3H13, ZCWPW2, ZFP62, ZFYVE16, ZMPSTE24, ZNF117, ZNF124, ZNF174, ZNF318, ZNF322, ZNF473, ZNF780A, ZNF821, ZRANB3

Column: GEPI-48-414-s002.xlsx-ST2-Unnamed_11
Genes (175): ABCG1, ACSL5, ALDH7A1, ANKHD1, AOC1, AOX1, AP3B1, AP3S1, APOB, APOL3, AQP3, ARB2A, ATG10, ATG12, BOD1, BRD8, C1orf56, CALCOCO2, CAMLG, CAST, CATSPER3, CCDC112, CCDC9B, CCNG1, CDC23, CDHR2, CDKL3, CEP120, CERKL, CES2, CLINT1, CLK4, CNOT8, COMMD10, CRIPT, CSNK1A1, CSNK1G3, CYP8B1, CYSTM1, DCP2, DCTN4, DDX46, DELE1, DHRS3, DHTKD1, DIAPH1, DISP1, DNAJC18, DNAJC7, DUSP1, EIF2A, ENPP7, ERAP1, EVA1C, F2RL1, FAM13B, FBXW11, FEM1C, FHL1, FNIP1, G3BP1, GBP4, GEMIN5, GPR61, GPX3, HARS1, HARS2, HDAC3, HSD17B4, HSPA9, IDO1, IK, IL17RB, IPCEF1, JADE2, KARS1, KATNBL1, KCNMA1, KIF3A, L3MBTL4, LARP1, LDHA, LETM1, LRRK1, LYRM7, MAEA, MAOA, MARF1, MAT2B, MBD2, MED7, MFAP3, MGAT1, MLPH, MRNIP, MRPL22, MTHFD2L, MTSS2, NAPSA, NDFIP1, NHP2, NPM1, NR3C1, NSA2, NSD1, NUGGC, OR52N4, P4HA2, PAIP2, PCBD2, PCDHB10, PCDHB13, PCDHB9, PDZD2, PECR, PFDN1, PHYKPL, PPP2CA, PWWP2A, RABGGTB, RAC3, RACK1, RAD50, RARS1, RBM22, RBM27, REEP5, RET, RIOK2, RIPOR2, RNF14, RNF145, RNF44, RTP4, SAR1B, SCN2B, SEPTIN6, SERPINA1, SERPINB3, SFT2D2, SFXN1, SKP1, SLC25A29, SLC35A4, SLC46A1, SLF1, SNX2, SNX24, SPATA24, SPOCK2, SQSTM1, TBC1D9B, TCN2, THG1L, THOC3, TIGD6, TMED7, TRIM21, TTC1, TXNDC15, UBE2B, UBE2D2, UBE2L6, UIMC1, VDAC1, WDR55, WNK1, WWC3, XTBD1, YIPF5, YTHDC2, YTHDF1, ZFP62, ZMAT2, ZNF346

Column: GEPI-48-414-s002.xlsx-ST2-Unnamed_13
Genes (27): ADIPOR2, B4GALNT3, CACNA2D4, CCDC77, CRACR2A, DCP1B, ERC1, FBXL14, FKBP4, FOXM1, IQSEC3, ITFG2, KCNA5, KDM5A, LRTM2, NINJ2, NRIP2, PARP11, PRMT8, RHNO1, SLC6A12, SLC6A13, TEAD4, TSPAN9, TULP3, WNK1, WNT5B

Column: GEPI-48-414-s002.xlsx-ST2-Unnamed_14
Genes (231): ACTR2, ACVR2B, ADAP1, ADCY1, ADGRF4, AFTPH, AJAP1, AKR7A3, ALX3, ANAPC13, ANXA2, ANXA8L1, AP2A2, AQP7, ARHGEF16, ARL14, ASB2, ATP8B4, BACE1, BCL2A1, BCR, BDNF, BKGD, BRCA2, BRD2, C9orf78, CAD, CCDC110, CCL8, CCR2, CCR5, CD180, CD2, CDH3, CDK18, CDK5RAP1, CEP55, CFAP46, CLDN6, CLTC, CNPPD1, COL8A2, COLEC11, CSF3, CSTA, CTDSP1, CTSC, CXCL12, CYP27A1, CYS1, CYTH1, DCLK1, DCTN2, DHDDS, DIP2C, DRICH1, EEIG2, EGR4, ELANE, ELL2, EMX2, ENTPD2, EPS8L2, ERICH5, ERMP1, ETFBKMT, EXTL3, EZR, FAM124A, FAM135B, FAM43A, FIBCD1, FLACC1, FOXD4L1, G6PC1, GABRB3, GBP5, GDF6, GGCX, GPR27, GSC, HECW1, HLA-DPB1, HLA-DQA1, HNRNPM, HOXB9, HSD11B1, IER5, IGF2, IGF2BP2, IL1B, IL6, IRF2BP2, ITGAE, ITGAM, IVNS1ABP, KATNIP, KCNK5, KCNK9, KIF26A, KIRREL3, KL, KLF13, KLRG2, KRTAP5-1, LAIR2, LARP6, LDAF1, LIMD1, LPAR5, LRRC8D, LRRN1, MAFF, MAFG, MCF2L2, METTL24, MPO, MPZL3, MTARC2, MTNR1A, MYCN, MYRIP, NAV3, NDRG2, NFKBIA, NMI, NPC2, NPM2, NTN4, NUP62, OCLN, OLFML3, OR2A4, OSBP2, P2RY1, PALS1, PAX2, PCSK1, PDE6B, PDE8A, PEX7, PGAP4, PHYHIPL, PIGR, PIK3R1, PIM3, PIP4K2A, PIP5K1C, PLPBP, PLXNB2, PPP1R16B, PRDX1, PRDX2, PSCA, PSTPIP2, PTPRN, PUM1, RAB13, RAB17, RAP2B, RASD1, RBPMS2, RCAN3, RFX2, RIOK2, RIPK4, RNASE2, RNF133, RNF152, RNF186, RNF208, RPL22L1, RRAGD, S100B, SAR1A, SBK1, SCP2, SECTM1, SEMA6B, SENP8, SH3YL1, SHISA6, SHISAL1, SLC22A13, SLC26A5, SLC2A2, SLC37A2, SLC43A2, SLC51A, SLC60A1, SLN, SMAD3, SMU1, SNX1, SOX13, SPRING1, SRL, SSX2IP, STK32B, STMN1, STX18, SULT1C4, SULT2B1, SYT13, TCF20, TENM2, TMEM33, TMEM63A, TMEM82, TPM4, TRHDE, TRIP13, TRPC4AP, TRPM2, TXNIP, UBASH3A, UCK2, UHRF1, UTF1, VAMP2, VPS26B, VPS35L, ZBTB47, ZMYND12, ZNF148, ZNF418, ZNF563, ZNF592, ZNF687, ZNF814, ZSCAN18

Column: GEPI-48-414-s002.xlsx-ST2-Unnamed_15
Genes (155): ACBD7, ANAPC5, ANLN, ANXA8L1, ARHGAP11A, ARHGAP24, ARSI, ASIC1, ATOH8, BCL2L12, BUB1B, C10orf90, C8orf76, CABLES2, CBX7, CCDC71L, CCDC77, CCNB1, CCNF, CDC25B, CDC25C, CDK1, CDK20, CENPN, CHPF2, CILP2, CKS2, CLMP, DBF4, DDAH1, DENR, DEPDC1, DEPDC1B, DSN1, E2F7, EDA, EIF2B1, EIF2S2, ERCC6L, ERGIC2, EZR, FAAH, FAAP24, FANCD2, FBXL16, FREM2, FRMD5, FUT8, FZD4, GALNT18, GAREM1, GINS1, GOLGA3, GOLT1B, GYG2, HHIPL2, HLF, HOXB13, HS3ST3A1, IQGAP3, IVNS1ABP, KBTBD3, KCNG1, KDELR2, KIF11, KIF15, KIF18A, KIF20A, KIF4A, KLF17, KNSTRN, LIFR, LLPH, MAGOHB, MELK, MLLT11, MOB3B, MYBL1, NAV3, NCAPD2, NCAPG, NEK2, NOP2, NUDT11, NUF2, NUP37, ORC6, OTUD7A, OTX1, PARPBP, PCBP3, PCK1, PCNA, PEDS1, PGAP4, PIMREG, PITPNC1, PLAU, PLAUR, PPHLN1, PSMA1, PSMA7, PSMD7, PTDSS1, PTP4A2, PYCR1, RAB22A, RAB27B, RACGAP1, RAD51AP1, RAD54L, RAI2, RAN, RGS17, RNF10, RNF34, ROS1, RUMY4, SBSN, SEMA3C, SHOX2, SKA1, SKA3, SLC35A2, SLC52A1, SMTNL2, SORBS2, SOWAHB, SRSF9, SWT1, TENM3, TICRR, TIMELESS, TMEM125, TMEM150C, TNNT1, TOP2A, TPD52L2, TPRG1, TRIM13, TROAP, TSHZ1, TTK, TTPAL, TUBB3, UBE2S, UCN2, UFSP2, VAMP2, VSIG10L, YARS1, YARS2, YKT6, YTHDC1, ZIC2

Column: GEPI-48-414-s002.xlsx-ST2-Unnamed_17
Genes (51): AIDA, ARF1, BPNT1, BROX, C1orf115, C1orf35, CCDC185, CCSAP, CDC42BPA, COQ8A, DISP1, DUSP10, EPRS1, ESRRG, FAM177B, GJC2, GUK1, H2AC25, H2BC26, H3-4, HLX, IARS2, IBA57, ITPKB, JMJD4, LYPLAL1, MARK1, MIA3, MRPL55, MTARC1, MTARC2, OBSCN, PARP1, PRSS38, PSEN2, RAB3GAP2, RAB4A, RHOU, RNF187, RRP15, SNAP47, SPATA17, STUM, SUSD4, TGFB2, TLR5, TRIM11, TRIM17, WNT3A, WNT9A, ZNF678

Column: GEPI-48-414-s002.xlsx-ST2-Unnamed_18
Genes (202): A1CF, ABCA2, ACMSD, ADAMTS17, ADCY7, ADH6, ALDH5A1, ANKRD44, ARHGAP25, ARHGAP45, ARHGEF5, ATP2B2, ATP5PO, AZI2, B2M, BCAM, BCL11B, BCL7A, BCO1, BTN3A3, CAMK2N1, CAPSL, CARD8, CARF, CBX1, CCDC107, CCDC121, CCDC88C, CCR4, CD3G, CD4, CDC42BPG, CDH5, CHKA, CHMP4C, CLN8, CMTM4, CNTN5, COBLL1, CPNE3, CROT, CTSW, CUL4A, CX3CR1, CYB5D1, DCK, DGKQ, DIXDC1, DMTN, DNAH7, DNMT1, DROSHA, EEF1E1, EIPR1, EPB41L1, ESD, FAM110A, FBXL2, FBXO17, FGR, GATB, GBX2, GCAT, GHR, GPR157, GPR18, HCAR1, HCLS1, HIBADH, HIVEP3, HLA-B, HLA-E, HNF1A, HSBP1L1, HSD17B2, HSF5, IFT140, IFTAP, IGSF6, IL16, IL18BP, IL2RB, INPP5D, IQCC, IQUB, IRF8, ITM2B, KANSL1L, KCTD14, KHDRBS3, KLF16, KLHL22, KLLN, KRT8, LAMA1, LAMB4, LAPTM5, LDHD, LGMN, LGR4, LILRB1, LLGL2, LMAN2L, LNX1, LRP3, LRRC31, LRRC75B, MAGI2, MAN2B2, MAPK10, MAPK8IP2, MCOLN2, MEF2B, MLLT6, MPHOSPH9, MPLKIP, MRPS28, MSANTD3, NAB1, NADK2, NAPA, NEK11, NKIRAS1, NR6A1, NRROS, NRTN, PACRG, PARP15, PDK2, PELI3, PHACTR4, PHF10, PHLDA1, PHLDB2, PIK3CG, PLA2G10, PLXNB1, PMM1, PRODH2, PTPRC, PYROXD2, QNG1, RASSF5, RASSF8, RBM38, RNF13, RNF4, ROCK2, RRAGA, S1PR4, SALL2, SAMD3, SCGB1D2, SDC4, SEMA3B, SEPTIN10, SHMT1, SIAH1, SIPA1, SIRT5, SLC25A26, SLC38A12, SLC4A2, SLC6A12, SLFN12L, SRGN, STRADA, STX6, SURF6, SYNRG, TACC2, TAGAP, TENT4B, TGM2, THAP10, TIGIT, TM2D3, TM7SF2, TMEM135, TMEM139, TMEM170A, TMEM72, TNFAIP3, TPST2, TRAF6, TRIOBP, TRPM1, TSG101, UBALD2, UBE2L3, VEPH1, WWC1, WWOX, XCL1, YAP1, YY1, ZAP70, ZC3HAV1L, ZDHHC24, ZFYVE9, ZNF485, ZNF808
